Paper: PMC5660143 (part 3 of 3)
Gene lists read by software from the paper's tables and supplementary files (Rummagene). Names were converted to human gene symbols, whatever the organism studied; row order is not kept.

Column: 109_2017_1582_MOESM4_ESM.xlsx-candidate_proteins-Gene_names
Caption: matching circRNAs in platelets, those candidates did not overlap with head-to-tail junctions (Supplemental Table S**3**)  (XLSX 120 kb)
Genes (8): UBQLN1 PPP6R3 ABI1 CMPK1 XRN1 DIAPH1 TNPO3 RAD23B
